Paper: PMC10196252
Source: Rummagene, which extracts columns of genes from supplementary tables. Genes are given as human symbols even where the study used another organism, and not in the table's order.

Column: Table_4.XLSX-five_down-regulated_genes-gene_name
Caption: (AIMP1, NPM1, VAPB, SLC25A40, and SLC37A4) were analyzed. As shown in Figure 6 and **Supplementary Table S4**  Click here for additional data file
Genes (5): AIMP1 NPM1 SLC25A40 SLC37A4 VAPB

Column: fmicb-14-1164170.nxml--Unnamed_0
Caption: reference gene to validate the high-throughput sequencing results. Primers were designed using Premier 6.0 (**Table 1**)  Primers for real-time PCRFKBP5RARHGAP2DUSP6TCF19AIMP1NPM1VAPBSLC25A40SLC37A4
Genes (9): AIMP1 CHN1 DUSP6 FKBP5 NPM1 SLC25A40 SLC37A4 TCF19 VAPB

Column: Table_1.XLSX-SD2017vsBartha_K_deg_up-gene_name
Caption: genes and 2,791 significantly downregulated genes were screened under the 0.05 criterion (Figure 3A; **Supplementary Table S1**)  Click here for additional data file
Genes (1946): ABAT ABCA1 ABCA3 ABCC2 ABCF1 ABCF3 ABCG1 ABHD6 ABL1 ACAA2 ACAT2 ACLY ACO1 ACOXL ACSL1 ACTMAP ACTN4 ACTR1A ACVR1B ADAM17 ADAMTS1 ADAMTS14 ADAMTS15 ADAMTS17 ADAP2 ADAR ADCK1 ADCK2 ADCY7 ADD1 ADGRA3 ADGRG1 ADGRL3 ADH5 ADM ADNP ADO AFAP1L2 AFG2B AFG3L2 AGAP1 AGAP2 AGFG1 AGK AGO3 AHCYL2 AHNAK AIDA AIRIM AK5 AKAP1 AKAP10 AKAP12 AKAP8 AKIRIN2 AKNA ALAS1 ALDH18A1 ALDH1B1 ALDH3A2 ALDH6A1 ALG2 ALPK3 ALS2 AMER1 AMFR AMIGO2 AMIGO3 AMOT AMOTL2 ANAPC1 ANAPC5 ANK2 ANKFY1 ANKHD1 ANKLE1 ANKLE2 ANKRA2 ANKRD11 ANKRD13A ANKRD17 ANKRD27 ANKRD33B ANKRD42 ANKRD54 ANKS4B ANKS6 ANO6 AOX1 AP1G1 AP1M1 AP4B1 AP5B1 AP5M1 AP5S1 API5 APOLD1 APP ARCN1 AREL1 ARF1 ARF4 ARF6 ARFGAP2 ARG2 ARHGAP1 ARHGAP12 ARHGAP24 ARHGAP29 ARHGAP35 ARHGEF10L ARHGEF17 ARHGEF2 ARHGEF37 ARHGEF40 ARID1B ARID5B ARIH2 ARL10 ARL16 ARL2BP ARL4A ARMH3 ARNT ARPC2 ARRDC2 ASB1 ASCC2 ASF1B ASH2L ATE1 ATF3 ATG2B ATG3 ATG9A ATOH1 ATP13A1 ATP1B1 ATP23 ATP2A2 ATP2B4 ATP6V1A ATP6V1B2 ATP6V1C1 ATP6V1D ATPAF1 ATRIP ATXN1 ATXN1L ATXN7L3B AURKB AVL9 B3GNT7 B4GALNT3 B4GAT1 BACE1 BAG4 BAG5 BAHD1 BARD1 BAZ1B BBS2 BCAR1 BCAS1 BCCIP BCKDK BCL2L1 BCL2L13 BCL6 BCL7A BECN1 BET1L BHLHE40 BHLHE41 BICD2 BICDL1 BLOC1S4 BLTP2 BMF BMP4 BMPER BMPR1B BPGM BPNT2 BRCC3 BRD2 BRD3 BRD7 BRD8 BRI3BP BRPF3 BTBD3 BTD BTG2 BTRC C14orf119 C16orf46 C16orf54 C19orf47 C1orf116 C1orf174 C1orf198 C1orf216 C22orf39 C2CD2 C2orf68 C6orf89 C7orf25 C9orf152 C9orf78 CABIN1 CABLES2 CADPS CALR CALU CANX CAP1 CAPNS1 CAPZB CARD10 CARD6 CARHSP1 CARMIL1 CASC3 CASKIN1 CASKIN2 CASP2 CASP7 CASP9 CAT CBR3 CBX2 CBX5 CBX6 CBX8 CC2D1B CC2D2A CCAR2 CCDC136 CCDC138 CCDC174 CCDC51 CCDC71 CCDC71L CCDC8 CCDC85C CCDC87 CCDC97 CCN2 CCNB2 CCNF CCSAP CCT2 CCT3 CCT5 CD58 CDC14B CDC23 CDC25B CDC25C CDC37 CDC42EP2 CDC42SE2 CDC6 CDC7 CDCA3 CDCA7 CDCA7L CDCA8 CDH1 CDIN1 CDK12 CDK14 CDK2 CDKN1B CDKN2C CDR2L CEBPB CECR2 CELF1 CENPA CENPL CENPO CENPT CENPW CEP19 CEP192 CEP250 CEP85 CFAP184 CFAP45 CFL1 CGN CGNL1 CHAF1A CHAF1B CHD6 CHD8 CHDH CHERP CHMP4B CHN2 CHRAC1 CHST11 CHTOP CIAO1 CIPC CITED2 CKAP2 CKS2 CLASP1 CLCN5 CLCN6 CLDN1 CLDN2 CLDN8 CLK2 CLK3 CLP1 CLUH CMTM6 CMTR1 CNNM2 CNNM3 CNNM4 CNOT11 CNOT2 CNOT3 CNOT8 CNOT9 COA7 COG2 COG3 COL12A1 COL14A1 COL1A2 COL4A4 COL8A1 COLEC12 COMMD6 COPA COPB2 COPG1 COPG2 CORO2A COX15 COX19 CPNE2 CPOX CPSF2 CPT1A CPT2 CRACD CRAMP1 CREB3L2 CREBZF CRIM1 CRK CRKL CRLF3 CRY1 CSF1 CSNK1A1 CSNK1D CSNK1G2 CSTF1 CSTF2T CTBP2 CTC1 CTCF CTDP1 CTDSP2 CTNNA1 CTNNBL1 CTNND1 CTTN CUL1 CWC25 CXXC5 CYB561D1 CYB5B CYB5D2 CYFIP2 CYLD CYP1A1 CYP26A1 CYP26B1 CYP2U1 CYP51A1 CYREN CYRIA DAB2 DAB2IP DACT1 DAG1 DAPK1 DAZAP2 DCBLD1 DCLRE1B DCP1A DCTD DCTN1 DCTN5 DDAH1 DDIT4 DDX17 DDX20 DDX23 DDX24 DDX27 DDX28 DDX39A DDX42 DDX59 DEF8 DEGS1 DENND1A DENND2B DENND3 DEPDC1B DEPDC5 DGCR8 DHCR24 DHX16 DHX32 DHX33 DHX34 DHX8 DIO1 DIP2B DIPK1A DIPK2A DISP1 DIXDC1 DLAT DLGAP1 DLGAP4 DMRTA1 DNAAF11 DNAAF2 DNAJB12 DNAJB5 DNAJB6 DNAJC14 DNAJC16 DNAJC18 DNAJC3 DNAJC6 DNM3 DNMBP DNMT1 DOCK5 DOCK8 DOCK9 DOLPP1 DPH3 DPM2 DPYD DRC4 DROSHA DSN1 DSTYK DTL DTX2 DTX4 DUSP10 DUSP14 DUSP6 DUSP7 DYNC1LI2 DYNC2I1 DYNLL2 DYNLRB1 DYNLT1 DYRK1A DZIP1L E2F2 E2F4 E2F6 E2F8 ECD ECHDC3 EEF1A1 EEF2K EFCAB14 EFHC1 EFHD2 EFL1 EFNA4 EFNA5 EFNB1 EFTUD2 EGF EGFR EGR1 EGR2 EHD4 EHF EHHADH EHMT1 EI24 EIF1AD EIF2AK1 EIF2B5 EIF3B EIF4A1 EIF4A3 EIF4E2 EIF4ENIF1 EIF4G1 EIF4H ELAPOR2 ELAVL1 ELF1 ELMO2 ELOVL5 ELP2 ELP3 EMC1 EML6 EMP2 EMX2 ENC1 ENDOD1 ENGASE ENPP2 ENPP6 ENTPD7 EP300 EPAS1 EPB41 EPB41L2 EPCAM EPHB4 EPM2AIP1 EPRS1 ERAL1 ERAP1 ERC1 ERCC3 ERMP1 ESPL1 ESYT1 ESYT2 ESYT3 ETFDH ETS1 ETV3 EVC EVPL EWSR1 EXOC4 EXOC6B EXOC8 EXOSC10 EXT1 EXTL3 EZH2 EZR F2R F2RL1 FA2H FAF1 FAF2 FAHD1 FAM107A FAM110B FAM110C FAM114A2 FAM117B FAM120B FAM120C FAM124B FAM149A FAM168B FAM193A FAM193B FAM20B FAM217B FAM222B FAM53C FAN1 FANCC FANCD2 FANCI FAT1 FAT4 FBF1 FBLIM1 FBXL18 FBXL19 FBXL5 FCGBP FDFT1 FDXACB1 FEM1B FEN1 FERMT1 FGF18 FGFR2 FHAD1 FHIP1A FIBIN FICD FIGNL1 FIRRM FITM2 FJX1 FKBP5 FLRT2 FLVCR1 FMC1-LUC7L2 FMN1 FNDC5 FNTA FOCAD FOS FOSL2 FOXA1 FOXA2 FOXC1 FOXD1 FOXD2 FOXM1 FOXO3 FRMD4A FTO FTSJ3 FUCA2 FUS FYCO1 FZD1 FZD4 FZD5 FZD7 FZR1 G3BP1 G6PD GAB1 GADD45A GAL3ST3 GAPVD1 GAREM1 GARRE1 GART GAS2L1 GATA6 GATAD1 GATAD2B GBF1 GCH1 GCLC GCN1 GDF9 GEMIN4 GGCX GGNBP2 GIGYF1 GIGYF2 GINS3 GINS4 GIPC2 GIT1 GIT2 GLCCI1 GLCE GLG1 GLIS3 GLYR1 GMPS GNA12 GNAS GNB1 GNE GOLGA7 GOLM1 GORASP1 GORASP2 GOT1 GOT2 GP2 GPAM GPAT4 GPATCH1 GPD1L GPN1 GPR107 GPR161 GPR173 GPR19 GPRASP2 GPRC5B GPT2 GPX3 GRAMD1B GRAMD2B GRB7 GRK6 GRPEL2 GSR GTF2H3 GTF2I GTF3C2 GTF3C4 GTPBP2 GUCY1A1 GZF1 H1-0 H1-3 H3-3A H6PD HABP2 HACD2 HACD3 HARS2 HASPIN HAUS5 HBP1 HCCS HDAC8 HEATR1 HEATR3 HEATR6 HECTD4 HERC2 HERPUD2 HES1 HIF1AN HIPK1 HJURP HKDC1 HLCS HMG20A HMGB2 HMGCS1 HMGXB4 HMOX1 HNF1B HNF4A HNRNPF HNRNPH2 HNRNPU HOMEZ HOXA10 HOXA13 HOXA5 HOXA9 HOXB2 HOXB5 HOXD4 HOXD8 HOXD9 HP1BP3 HPF1 HPS4 HRH1 HS6ST1 HSD17B4 HSDL1 HSP90AA1 HSPA12A HSPA2 HTATIP2 HUNK HYLS1 HYOU1 IARS1 ICA1 ID4 IDH3A IER3 IFT54 IFT56 IGSF11 IGSF3 IGSF9B IL22RA1 IL34 INCENP ING2 ING3 ING5 INHBB INO80 INSIG1 INSR INTS12 INTS14 INTS5 INTS7 IP6K2 IP6K3 IQGAP3 IRF2BP2 IRF2BPL IRS1 IRS2 IRX3 IRX5 ITGA10 ITGA6 ITGB3 ITPR1 ITPRIPL1 ITPRIPL2 ITSN1 IWS1 JADE1 JAG1 JAK1 JOSD1 JPT2 KANK1 KANK2 KANSL3 KAT14 KAT5 KAT7 KBTBD4 KCNJ2 KCNJ5 KCNK5 KCNQ5 KCTD12 KCTD20 KDM2B KDM3A KDM3B KDM4A KDM4B KDM5A KEAP1 KHDRBS1 KHNYN KIAA0040 KIAA0513 KIAA0753 KIAA1217 KIAA2012 KICS2 KIDINS220 KIF13B KIF14 KIF16B KIF18B KIF1B KIF20A KIF2C KIF3B KIF7 KIRREL1 KLF11 KLF13 KLF15 KLF5 KLF6 KLF9 KLHDC7A KLHL12 KLHL14 KLHL27 KLHL42 KMT5B KMT5C KPNA6 KRI1 KRT10 KSR2 LARP4B LARS1 LAS1L LBH LBR LCLAT1 LCMT2 LDLRAD4 LDLRAP1 LEMD3 LETM1 LFNG LGI3 LHFPL2 LHFPL4 LIG3 LIMA1 LIMD1 LIPG LMCD1 LMNB1 LMO7 LNX2 LONP2 LOXL3 LRATD1 LRATD2 LRIG1 LRIG3 LRP2 LRP6 LRRC1 LRRC10B LRRC59 LRRC8A LRRC8B LRRC8E LSM6 LSS LURAP1L LUZP1 LYN LYRM9 LZIC LZTS2 LZTS3 M6PR MAD2L1BP MAF MAGEF1 MAGI3 MAML2 MAN1C1 MAN2A2 MANSC1 MAOA MAP1B MAP1LC3B MAP1S MAP2K1 MAP2K5 MAP2K7 MAP3K11 MAP3K3 MAP3K9 MAP7D1 MAPK14 MAPKAP1 MAPRE2 MARK3 MARS2 MARVELD1 MARVELD2 MAT2B MAU2 MAVS MBD1 MBD2 MCAM MCL1 MCM10 MCM3 MCM6 MCM7 MDH2 ME1 MEAF6 MED10 MED14 MED19 MED24 MED28 MEN1 MEOX1 MEPCE MERTK METTL21A METTL6 MFAP3 MFHAS1 MFN2 MGAT1 MGAT5 MICAL2 MICAL3 MID1 MIMS1 MIS12 MKNK1 MLH1 MLX MLXIP MMGT1 MMUT MNT MOCS3 MON1B MORC2 MORC4 MORF4L2 MORN4 MPZL1 MRM2 MRPL34 MRPL36 MRPL39 MRPS5 MSC MSH6 MSRB3 MTA2 MTCL1 MTFR2 MTHFD1 MTHFD2 MTHFR MTM1 MTMR11 MTMR12 MTMR3 MTMR4 MTMR6 MTOR MTRF1 MTRFR MX1 MYB MYC MYD88 MYO7A NAA20 NAA35 NAA40 NAF1 NALF1 NBAS NBR1 NCAPD2 NCAPD3 NCAPG2 NCAPH NCBP3 NCDN NCK2 NCOA2 NCOA3 NDC1 NDUFAF1 NDUFS1 NDUFV3 NECTIN3 NEIL3 NEK2 NEK9 NEMP1 NEU3 NEURL1 NEURL1B NF2 NFATC2IP NFATC3 NFE2L1 NFKB1 NFRKB NFX1 NFXL1 NGRN NHSL1 NID2 NIPAL3 NIPSNAP2 NISCH NLN NLRC3 NMT1 NMT2 NNT NOD1 NOL11 NOL6 NOM1 NOTCH2 NPC1 NPR3 NPTN NR2C2 NR2F2 NRBP1 NRDC NRDE2 NRF1 NRP1 NRP2 NSF NSMAF NSUN2 NT5DC3 NTN4 NUAK2 NUBP1 NUDT19 NUMA1 NUP133 NUP153 NUP160 NUP205 NUP58 NUP62 NUP88 NUP93 NUP98 NVL NXPE3 OARD1 OAZ2 OCA2 OCLN OGA OGFOD1 ONECUT2 ORAI2 ORC1 OS9 OSBP OSR2 OSTF1 OTUD1 OTUD3 OTUD7B OTULIN OTX1 OXTR P2RY1 P3H2 PABIR2 PACSIN2 PACSIN3 PAF1 PAFAH1B1 PAFAH1B2 PAG1 PALM3 PAN3 PANK1 PANK2 PANX1 PAPSS1 PARD3 PARD3B PARM1 PARN PARP1 PARP11 PARP16 PARS2 PATZ1 PCBP1 PCDH1 PCIF1 PCMTD2 PCNX1 PCSK5 PCSK7 PCYT1B PDCD11 PDCD7 PDCL PDGFC PDHB PDHX PDIA3 PDIA4 PDIA5 PDIA6 PDP2 PDPK1 PDSS2 PDXDC1 PEAK3 PELO PEX11A PEX2 PFAS PFKFB2 PGAP4 PGAP6 PGPEP1 PGRMC2 PHACTR4 PHAF1 PHETA1 PHF11 PHF13 PHF19 PHF20 PHF8 PHKA2 PHKG1 PHLDB1 PHLPP1 PHOSPHO2 PHYHIPL PHYKPL PIAS3 PIAS4 PIGB PIGC PIGM PIGR PIGS PIGV PIK3AP1 PIK3R1 PIK3R4 PIM1 PIM2 PIP4K2A PIP4K2B PIP5K1C PITHD1 PITPNA PJA1 PKD2 PKDCC PKHD1 PKP2 PKP4 PLAGL1 PLCG2 PLEKHA2 PLEKHA6 PLEKHG1 PLEKHM1 PLEKHM3 PLEKHS1 PLK2 PLPP6 PLXDC2 PLXNB1 PMS2 PNMA1 PNPLA3 PNRC1 POFUT3 POFUT4 POGK POLE POLE3 POLH POLR1A POLR1B POLR2B POLR2C POMK POMT2 POP1 POPDC1 POR POU3F3 POU4F1 PPAN PPARA PPAT PPCS PPIC PPM1A PPM1B PPM1D PPM1H PPM1L PPP1R10 PPP1R13B PPP1R15B PPP1R21 PPP1R3B PPP1R3D PPP1R7 PPP1R8 PPP1R9B PPP2CB PPP2R1B PPP2R3B PPP3R1 PPP6R1 PPP6R3 PRDM1 PRDM4 PRELID2 PRKAA2 PRKAR1A PRKCD PRKCE PRKCH PRKDC PRKRIP1 PRMT2IP PRMT6 PROSER2 PRPF4 PRPF8 PRR11 PRR15L PRRC1 PRRC2A PRRT1B PRSS53 PRUNE1 PRXL2C PSEN1 PSEN2 PSKH1 PSMA4 PSMC1 PSMD1 PSMD14 PSMD7 PSME3 PSPC1 PTGER4 PTGFRN PTGR3 PTK2 PTP4A1 PTPN1 PTPRA PTPRJ PTPRM PUM1 PXMP4 PXN PYGL QNG1 QRICH1 QTMAN RAB11B RAB11FIP3 RAB11FIP4 RAB11FIP5 RAB15 RAB1B RAB22A RAB31 RAB32 RAB35 RAB5C RAB7A RAB8A RAB9A RABEP1 RABEP2 RABIF RAD1 RAD23A RAD54L RAD54L2 RAF1 RAI14 RALBP1 RALGAPA2 RALGAPB RANBP3 RAP2B RASAL2 RASSF10 RASSF3 RASSF4 RASSF5 RBBP5 RBM12 RBM14 RBM15B RBM22 RBM23 RBM26 RBM28 RBM47 RBM4B RBM5 RCBTB2 RCC1 RDH10 RDH14 RECQL4 REEP5 RELA REXO5 RFFL RFWD3 RFX1 RFX2 RFXAP RGL1 RGMB RGP1 RGS12 RGS20 RHBDL3 RHNO1 RHOU RHPN2 RIC8B RIN2 RIOK1 RIOX1 RIPK1 RMI2 RMND1 RMND5A RNASEL RNF10 RNF103 RNF114 RNF14 RNF145 RNF169 RNF185 RNF20 RNF213 RNF24 RNF26 RNF34 RNF41 RNF7 RNFT2 RNPS1 RPA1 RPAP1 RPN2 RPRD2 RPTOR RRAGA RRM1 RRS1 RSBN1L RTCB RTF1 RTL6 RTN4IP1 RTN4RL1 RTTN RUBCN RWDD2A RWDD2B S100A10 S1PR2 SACK1D SACS SAE1 SAFB SALL1 SALL2 SAMHD1 SAP30 SAP30L SART3 SASH1 SAV1 SCAMP2 SCD SCO1 SCRN1 SCUBE3 SDR42E1 SEC23IP SEC24C SEC31A SEC61A1 SEL1L SELENOS SEMA4D SEMA6A SENP2 SERAC1 SERBP1 SERINC3 SERINC5 SERTAD3 SERTAD4 SESN2 SETBP1 SETD1A SETD1B SETD4 SETD5 SETD7 SF3A3 SF3B3 SFT2D1 SFT2D2 SFXN3 SGK1 SGMS1 SGPP2 SH3BGRL2 SH3BP4 SH3D19 SH3GL2 SH3PXD2B SHQ1 SHROOM3 SIAH1 SIK2 SIN3A SIRAL1 SIX1 SKA3 SKAP2 SLAIN1 SLBP SLC10A2 SLC11A2 SLC12A6 SLC15A4 SLC16A2 SLC16A6 SLC17A5 SLC19A2 SLC19A3 SLC1A1 SLC20A2 SLC22A15 SLC23A2 SLC25A12 SLC25A13 SLC25A32 SLC26A1 SLC26A2 SLC26A6 SLC29A1 SLC29A3 SLC33A1 SLC35A4 SLC35B4 SLC35C1 SLC35D4 SLC35E1 SLC35E2B SLC35F6 SLC36A1 SLC37A3 SLC38A12 SLC38A2 SLC38A7 SLC39A11 SLC39A9 SLC3A1 SLC43A2 SLC43A3 SLC44A1 SLC46A1 SLC4A1AP SLC5A1 SLC61A1 SLC6A6 SLC9A3 SLC9A6 SLITRK2 SLX4 SLX4IP SMAD1 SMAD3 SMAD6 SMAD7 SMAP2 SMARCA2 SMARCAL1 SMARCC1 SMC1A SMPD1 SMPD4 SMTNL2 SMUG1 SNAP47 SNRNP27 SNRNP35 SNX19 SNX27 SNX29 SNX30 SNX33 SOAT1 SON SORBS2 SORL1 SORT1 SOX17 SOX4 SOX9 SP1 SP8 SP9 SPATA2 SPATA2L SPATS2L SPIDR SPIRE1 SPNS2 SPON1 SPRTN SPRY1 SPRY2 SPRY3 SPRYD7 SPTAN1 SPTBN1 SQLE SREBF1 SRGAP1 SRPRB SRRM2 SRSF1 SRSF2 SRSF5 SRSF6 SSH1 SSH2 SSR1 ST3GAL2 ST6GAL1 STARD7 STAT1 STAU1 STIP1 STK24 STK4 STMN1 STN1 STRADA STRIP1 STT3A STX18 STX3 STX6 STYK1 SUGP1 SUN1 SUOX SUPT6H SUPT7L SUV39H1 SVIL SWAP70 SWSAP1 SYDE1 SYDE2 SYNJ2 SYNM SYNRG SYT11 SYTL4 TACC2 TACR1 TADA2A TADA2B TAF5 TAF7 TAMM41 TANC1 TANGO6 TAOK2 TARS2 TBC1D10B TBC1D16 TBC1D2 TBC1D20 TBC1D2B TBC1D30 TBC1D5 TBC1D8 TBCCD1 TBL2 TBX15 TCEA3 TCERG1 TCF19 TCF20 TCF7L2 TCP11 TEC TECPR1 TEDC1 TERF2 TEX10 TEX2 TFAP2A TFAP4 TFIP11 TGFBRAP1 TGIF2 TGS1 THAP11 THBD THBS1 THRAP3 TIGD2 TIGD3 TIMELESS TIPARP TIPE1 TJP2 TLE1 TLE4 TLN1 TLN2 TLNRD1 TLR4 TM4SF1 TM7SF3 TM9SF4 TMA7 TMCC2 TMED4 TMED8 TMEM127 TMEM140 TMEM164 TMEM165 TMEM167B TMEM177 TMEM184C TMEM186 TMEM192 TMEM209 TMEM214 TMEM242 TMEM252 TMEM50B TMEM62 TMEM63A TMEM74 TMEM86A TMEM97 TMOD3 TMOD4 TMTC1 TMTC4 TMX4 TNFAIP3 TNFRSF11A TNFRSF8 TNPO3 TOM1L2 TOX TP53BP1 TP53BP2 TP53INP1 TPD52 TPM3 TPX2 TRA2A TRADD TRAF1 TRAF3IP3 TRAF5 TRAF6 TRAK1 TRAM2 TRAPPC11 TREX1 TRIB1 TRIB2 TRIM11 TRIM25 TRIM32 TRIM38 TRIM4 TRIM41 TRIM45 TRIM56 TRIM65 TRIM8 TRIP12 TRMO TRMT10B TROAP TRPC4AP TRPS1 TRPV4 TSC22D1 TSKU TSLIG3A TSN TSNAXIP1 TSPYL1 TSPYL4 TSSK4 TSTD2 TTBK1 TTC17 TTC31 TTC4 TTF2 TTI1 TTLL4 TTLL9 TTPAL TUBB TUBGCP5 TULP4 TUT7 TWIST1 TWNK TXLNA TXNDC12 TXNRD1 TYMS UBA1 UBAP1 UBE2A UBE2C UBE2G1 UBE2H UBE2I UBE2T UBE2Z UBIAD1 UBN1 UBP1 UBQLN2 UBQLN4 UBTD2 UBXN4 UCHL3 UCK2 UHRF1 ULK2 ULK4 UMPS UNC119B UPF1 UPF3A USH1C USP12 USP28 USP30 USP4 USP54 USP6NL USP7 UTP23 UTP25 VANGL1 VAPA VAX2 VEZF1 VLDLR VPS13D VPS18 VPS35L WASHC5 WASL WBP11 WBP1L WDFY3 WDR11 WDR19 WDR20 WDR24 WDR26 WDR31 WDR33 WDR45B WDR48 WDR53 WDR59 WDR6 WDR7 WDR81 WDR82 WDR91 WHAMM WNT5A WNT9B WWC1 WWC2 WWP2 XG XPO7 XRCC3 XRCC5 XRN2 YAE1 YEATS2 YJU2 YPEL2 YTHDF2 YWHAH YWHAQ YY1 ZBED1 ZBED4 ZBTB26 ZBTB40 ZBTB46 ZC3H10 ZC3H13 ZC3H7B ZCCHC2 ZCCHC3 ZCCHC9 ZDHHC13 ZDHHC5 ZDHHC6 ZDHHC9 ZFAND5 ZFP36 ZFP36L1 ZFP36L2 ZFYVE1 ZFYVE9 ZHX3 ZMPSTE24 ZMYM2 ZNF106 ZNF142 ZNF16 ZNF207 ZNF217 ZNF236 ZNF281 ZNF317 ZNF318 ZNF319 ZNF326 ZNF395 ZNF398 ZNF410 ZNF445 ZNF469 ZNF473 ZNF496 ZNF516 ZNF518B ZNF526 ZNF608 ZNF609 ZNF623 ZNF629 ZNF646 ZNF655 ZNF668 ZNF687 ZNF689 ZNF697 ZNF740 ZNF746 ZNF786 ZNF827 ZNFX1 ZNHIT3 ZNRF1 ZNRF3 ZRANB1 ZSCAN2 ZSCAN20 ZSWIM1 ZXDC ZZEF1

Column: Table_1.XLSX-SD2017vsBartha_K_deg_down-gene_name
Caption: genes and 2,791 significantly downregulated genes were screened under the 0.05 criterion (Figure 3A; **Supplementary Table S1**)  Click here for additional data file
Genes (2039): A4GALT AAMP AAR2 ABCA5 ABCE1 ABHD11 ABHD14B ABHD18 ABLIM3 ABRAXAS1 ACAA1 ACADM ACADS ACAT1 ACE ACHE ACKR3 ACO2 ACOT13 ACOT7 ACOT8 ACOT9 ACOX3 ACP1 ACP4 ACP5 ACP6 ACSF2 ACSL4 ACSM3 ACTG1 ACTR10 ACTR3 ACTR6 ACTRT3 ADAM15 ADAM8 ADCK5 ADCY4 ADGRB1 ADGRF1 ADK ADSS1 AEN AGBL5 AGMAT AGPAT4 AGPAT5 AGTRAP AHCTF1 AHI1 AHSG AIF1L AIG1 AIMP1 AIRE AKAP17A AKAP9 AKR7A2 ALDH1A1 ALDH3A1 ALDH4A1 ALDH9A1 ALG12 ALG13 ALG14 ALG5 ALG6 ALKBH7 ALOX12B AMHR2 AMPH AMT ANAPC13 ANAPC16 ANAPC2 ANG ANKIB1 ANKMY2 ANKRD12 ANKRD13C ANKRD34C ANKRD39 ANKRD45 ANKRD9 ANTKMT ANXA1 ANXA13 ANXA5 ANXA6 AOC2 AOPEP AP1M2 AP2A2 AP2S1 AP3B1 AP3M1 APC2 APLF APLP1 APOE APRT AQP3 ARC ARF5 ARFGAP1 ARFGEF1 ARFRP1 ARG1 ARHGAP22 ARHGAP36 ARID3C ARID4A ARL14EP ARL4D ARL5A ARL5B ARMC10 ARPC3 ARPC4 ARRB2 ARSA ARSD ARSK ARV1 ASCC3 ASNS ASPSCR1 ATAD1 ATAD2B ATF4 ATF5 ATG12 ATG5 ATP11B ATP11C ATP1B2 ATP5F1C ATP5F1D ATP5MC3 ATP5ME ATP5PB ATP5PO ATP6AP1 ATP6V0B ATP6V1E1 ATP6V1F ATP6V1H ATP7A ATP8B3 ATPAF2 ATRNL1 ATRX ATXN10 ATXN7L2 AUP1 AURKAIP1 AXIN2 AZU1 B2M B3GAT3 B4GALT3 B9D1 BAD BAG6 BAIAP2 BAIAP3 BANP BATF3 BAZ1A BBS5 BCAM BCAP29 BCAP31 BCAS4 BCAT2 BCL7C BCLAF3 BEST4 BID BIRC3 BIRC5 BLVRA BLZF1 BMP1 BMS1 BNIP2 BOP1 BPIFB1 BPNT1 BRAT1 BRCA1 BRIX1 BSCL2 BST2 BTAF1 BTBD1 BTBD2 BTF3L4 BYSL BZW1 BZW2 C11orf86 C12orf57 C16orf89 C18orf32 C19orf53 C1QTNF1 C1QTNF4 C20orf96 C3 C8G CA13 CAAP1 CABP2 CABYR CACNA2D1 CACNA2D4 CALD1 CALM3 CAMK1G CAND1 CAND2 CAPG CAPN1 CAPRIN1 CAPSL CAPZA1 CAPZA2 CARD11 CARD9 CARMIL2 CARNMT1 CARS2 CASD1 CASP3 CASS4 CAVIN1 CAVIN3 CBLC CCDC107 CCDC110 CCDC154 CCDC167 CCDC198 CCDC22 CCDC25 CCDC28A CCDC32 CCDC39 CCDC50 CCDC59 CCDC81 CCDC88A CCDC91 CCL5 CCNB1IP1 CCNC CCND2 CCNDBP1 CCNG1 CCNL1 CCP110 CCS CCT4 CD151 CD209 CD2AP CD320 CD3G CD53 CD74 CD79A CD86 CD9 CDA CDC27 CDC34 CDC42EP5 CDC42SE1 CDH16 CDH9 CDHR2 CDIPT CDK18 CDK2AP1 CDK5 CDK6 CDKAL1 CEBPG CEL CELA2A CENPB CENPE CENPI CENPK CENPS CEP162 CEP295 CEP72 CEP95 CERCAM CERK CERS4 CETN3 CFAP141 CFAP157 CFAP20 CFAP276 CFAP300 CFAP36 CFAP69 CFAP74 CFAP95 CFD CFL2 CFP CFTR CGGBP1 CHCHD5 CHD9 CHEK2 CHIC1 CHID1 CHM CHMP2B CHMP5 CHRD CHRDL1 CHRNA6 CHRNB1 CHST10 CHUK CHURC1 CIAO2B CIDEA CIDEB CINP CIP2A CIRSR CITED4 CKB CKM CLCN2 CLDN4 CLEC11A CLEC3B CLEC4F CLGN CLHC1 CLIC4 CLIP1 CLK1 CLK4 CLPP CLPX CLTA CLTRN CLU CLYBL CNOT7 COL16A1 COL23A1 COL28A1 COL6A2 COL7A1 COLGALT1 COMMD8 COMMD9 COPB1 COPS2 COPS3 COPS5 COQ10B COQ5 COQ9 COTL1 COX16 COX4I1 COX5A COX5B COX6A1 COX6B2 COX7A2 COX7A2L COX7B COX7C CP CPLANE1 CPNE3 CPNE7 CPSF1 CPT1B CRABP2 CRADD CRAT CRB2 CREB1 CRELD1 CRIPT CRISPLD2 CRLS1 CRTAP CRYZ CSDC2 CSDE1 CSE1L CSPP1 CSRNP1 CST6 CSTB CTDNEP1 CTDSPL2 CTH CTNNBIP1 CTPS1 CTSC CTSD CTSF CTSH CTXN1 CUEDC1 CUEDC2 CUL4B CUL5 CWC22 CWC27 CXCL14 CXCL8 CXorf38 CYB5R5 CYBC1 CYP39A1 D2HGDH DAD1 DARS1 DAW1 DBI DBN1 DCAF7 DCAKD DCLRE1A DCTN2 DCUN1D1 DCUN1D5 DCXR DDAH2 DDB1 DDC DDR1 DDT DDX39B DDX3X DDX46 DDX52 DDX6 DEAF1 DECR1 DECR2 DEGS2 DENND4A DEPDC1 DEUP1 DHRS1 DHX15 DHX29 DHX36 DHX40 DIABLO DIO3 DIRAS1 DLG1 DMAC2 DMD DMPK DMTF1 DMXL1 DNA2 DNAAF6 DNAJB14 DNAJB4 DNAJC10 DNAJC12 DNAJC13 DNAJC2 DNAJC21 DNAJC5 DNASE1L1 DND1 DNLZ DNPH1 DNTTIP2 DOHH DPEP1 DPM1 DPP7 DPY30 DRAM2 DRAXIN DRC3 DSG2 DSTN DTNB DTNBP1 DTWD1 DUS1L DUS4L DUSP15 DUSP2 DUSP22 DUSP3 DUSP9 DVL1 DYNC1LI1 DYNC2LI1 DYNLL1 DYNLRB2 DYNLT3 DYSF E2F5 EAPP EBF4 ECH1 ECM1 ECSIT ECT2 EEF1A2 EEF1AKMT1 EEF1B2 EEF1D EEF1G EEF2 EFCAB12 EFCAB7 EFCAB8 EFR3A EIF1 EIF1AX EIF1B EIF2A EIF2AK2 EIF2D EIF2S1 EIF2S2 EIF3E EIF3F EIF3H EIF3I EIF3J EIF3K EIF4A2 EIF4B EIF4E EIF5A2 EIF5B EIPR1 ELAVL3 ELL2 ELMO3 ELMOD2 ELMOD3 ELN ELOC ELOF1 ELOVL7 EMC10 EMC2 EMC6 EMC9 EMG1 EML3 EML4 EMP3 ENKUR ENO3 EPC2 EPHA2 EPHX1 EPHX2 EPS8L3 ERCC2 ERCC8 ERG28 ERGIC2 ERGIC3 ERH ERICH6 ERP29 ESCO2 ESD ETAA1 ETF1 ETHE1 ETNK1 ETS2 ETV4 EVA1B EVI5 EXD3 EXOC1 EXOC3L1 EXOC5 EXOSC8 F2 F7 FADS1 FADS3 FADS6 FAH FAM114A1 FAM131C FAM13B FAM13C FAM162A FAM163A FAM178B FAM3A FAM3C FAM3D FAM50A FAM81B FAR1 FASTKD1 FASTKD4 FBL FBP1 FBXO2 FBXO24 FBXW9 FCF1 FCMR FER FERRY3 FGD2 FHIP2B FHL3 FKBP3 FKBP4 FKBP8 FKTN FLII FMC1 FMO4 FMR1 FN3K FNIP1 FOSL1 FOXN2 FRK FSCN1 FSCN2 FSTL3 FTCD FTSJ1 FUNDC2 FUOM FUZ FXR1 FXYD2 FYTTD1 G0S2 GAA GABARAP GABARAPL2 GABBR1 GABPB1 GADD45B GADD45G GALM GALNS GALNT2 GALT GARIN4 GBA1 GCA GCAT GCC2 GCKR GDAP1L1 GDF11 GDI2 GET3 GET4 GGPS1 GGT5 GGT7 GHDC GID8 GIN1 GIP GIPR GJB3 GLB1 GLS GM2A GMDS GMFB GNA13 GNA15 GNB2 GNG10 GNG2 GNL3 GNPDA2 GOLGA4 GOLGA7B GOLGB1 GOLM2 GOLPH3L GPATCH11 GPBP1 GPC1 GPI GPN3 GPR132 GPR160 GPS1 GPX1 GPX8 GRAMD1A GRB14 GRHPR GRK2 GRTP1 GSDMD GSTO2 GSTZ1 GTF2H1 GTF3A GUCY2D GUF1 GXYLT1 H2AJ H2AZ1 H3-3A H3-7 H3C6 HADH HADHA HADHB HAGH HAS1 HAT1 HAUS1 HAUS6 HAX1 HBS1L HCFC1R1 HCN2 HDAC11 HDAC2 HDDC3 HDGFL2 HDLBP HEBP1 HECTD1 HECTD3 HELLS HES2 HES6 HES7 HIBCH HIF1A HIGD2A HIKESHI HLTF HM13 HMCES HMGN5 HMMR HNRNPA2B1 HNRNPDL HNRNPH1 HPN HS1BP3 HS3ST6 HSD17B13 HSD17B2 HSD17B7 HSD17B8 HSDL2 HSF4 HSPA13 HSPA4 HSPD1 HSPE1 HTRA2 HTRA3 HYI IBA57 IBTK ICAM1 ICAM5 ICE2 ID2 ID3 IDH3G IDUA IER5L IFI30 IFI44L IFI6 IFITM3 IFRD1 IFT27 IFT46 IFT57 IFT74 IFTAP IGF2BP3 IGFBP2 IGFBP4 IGFBP6 IGFBP7 IGSF8 IKBKE IL11 IL12RB1 IL16 IL17D IL21R IL4I1 IL6ST ILDR1 ILKAP IMMT IMPA2 INSM1 INTS11 INTS6 IPO11 IPO5 IPO7 IPO8 IRAK1 IREB2 IRF3 IRF8 ISCU ISG15 ISYNA1 ITCH ITGA11 ITGA3 ITGB4 ITM2B ITM2C ITPKA IVD JMJD6 KANK3 KANSL1L KARS1 KBTBD8 KCNJ14 KCTD15 KDELR1 KIF11 KIF1C KIF20B KIF2A KIF5B KIFAP3 KIFC2 KITLG KLF16 KLHDC8A KLHL17 KLHL26 KNTC1 KPNA4 KPTN KRR1 KRT14 KRT18 KRT5 KRT7 KRT8 KRT80 KRTCAP2 KTN1 KXD1 L3HYPDH LACTB2 LAG3 LAMB3 LAMP3 LANCL1 LAPTM4B LARGE2 LARP7 LASP1 LAT LAT2 LCOR LDAF1 LDHB LDHD LGALS4 LHPP LHX4 LIAS LIMK1 LIMS2 LIN7B LIN7C LKAAEAR1 LMAN1 LMAN2 LMBRD2 LMF1 LMF2 LMNTD2 LMO3 LNPK LOXL2 LPCAT1 LPCAT4 LPIN2 LPIN3 LPP LRPPRC LRRC28 LRRC32 LRRC40 LRRC45 LRRC49 LRRC56 LRRC74B LRRCC1 LRRN4 LRTM2 LSM4 LSMEM1 LSR LTAP1 LUC7L LY6D LY96 LYNX1 LYRM2 LZTFL1 MACROD1 MAD2L1 MAFA MAFF MAN2C1 MANEA MAP1LC3A MAP4K1 MAP4K5 MAPK11 MAPK12 MAPK8 MAPK8IP1 MATK MATN1 MAZ MBNL1 MBOAT7 MCEE MCF2L MCRIP1 MCRIP2 MDH1 ME3 MED21 MED6 MEMO1 MEST MET METAP1D METAP2 METTL14 METTL23 MFF MFN1 MFNG MFSD2A MGAT4C MGLL MGST1 MGST3 MIB1 MIB2 MICAL1 MICALL2 MICOS13 MICU3 MIEN1 MIER1 MIER3 MIF MIGA1 MIMS2 MINPP1 MIPEP MIPOL1 MIS18BP1 MISP MISP3 MIX23 MKLN1 MKNK2 MLF1 MLLT3 MMADHC MMP11 MMP23B MMP25 MMP7 MMS19 MNS1 MOB1A MOB4 MORN2 MOSPD2 MPDU1 MPG MPHOSPH6 MPHOSPH9 MPP1 MPRIP MRI1 MRPL1 MRPL12 MRPL27 MRPL35 MRPL37 MRPL4 MRPL47 MRPL49 MRPL52 MRPL9 MRPS10 MRPS11 MRPS18B MRPS2 MRPS26 MRPS34 MRPS35 MRPS9 MSI2 MSL3 MSMO1 MSS51 MST1 MT-ATP6 MT-ATP8 MT-CO1 MT-CO2 MT-CO3 MT-CYB MT-ND1 MT-ND2 MT-ND3 MT-ND4 MT-ND4L MT-ND5 MT-ND6 MTDH MTF2 MTHFD2L MTMR9 MTREX MVB12A MYDGF MYEF2 MYG1 MYH3 MYL12A MYL4 MYO1C MYO1F MYO7B MYO9A MYOZ1 NAA10 NAA15 NAA25 NAB2 NABP2 NAGPA NAMPT NAP1L1 NAPA NAPRT NAT14 NBN NCKAP1 NCLN NDFIP2 NDRG1 NDUFA13 NDUFA6 NDUFB11 NDUFC1 NDUFS4 NDUFS8 NDUFV2 NECAB3 NEDD4 NELFA NEMF NENF NES NFE2 NFKB2 NFKBID NFYB NHERF2 NHERF4 NIFK NIN NIPAL1 NIT1 NKD2 NLE1 NMD3 NME2 NME5 NME7 NMNAT3 NMRAL1 NOC3L NOC4L NOL3 NOP10 NOP53 NOP58 NOP9 NOSIP NPAS1 NPAT NPC2 NPDC1 NPM1 NPM2 NPM3 NRARP NRM NSMCE1 NSMF NSUN3 NT5C NT5DC1 NT5M NTAN1 NTNG2 NUDC NUDCD1 NUDCD2 NUDT12 NUDT14 NUDT16 NUDT16L1 NUDT2 NUDT21 NUDT5 NUDT8 NUF2 NUP210L NUP35 NUP54 NUPR1 NXPH3 NXT2 OCIAD1 OCIAD2 ODC1 OGFOD2 OGFOD3 OLA1 OPLAH OPRL1 ORAI3 OSBPL8 OSGEPL1 OSTC OSTM1 OTOP2 OTUB2 OTUD6B OVGP1 OVOL1 OXA1L OXLD1 P2RX3 P2RY2 P3H3 P4HA1 PACS2 PADI1 PAFAH1B3 PAIP1 PALS1 PANX2 PAOX PAPLN PARD6B PARK7 PARP8 PBK PBX2 PCBD1 PCCB PCED1A PCF11 PCGF2 PCGF3 PCK2 PCLAF PCOLCE PCSK1N PCYOX1L PDCD10 PDCD4 PDE1A PDE2A PDILT PDLIM1 PDS5A PDXP PELI2 PEMT PERP PEX11G PEX3 PEX5 PEX7 PFDN4 PFN2 PGAM2 PGAP1 PGF PGGHG PGK1 PGLS PGS1 PHAX PHB2 PHF1 PHF5A PHGDH PHKG2 PHLDA2 PHYHIP PI15 PIBF1 PICALM PIERCE1 PIGK PIGP PIGT PIGU PIK3C3 PIK3CA PIM3 PIN4 PITPNM1 PJA2 PKN1 PKN3 PLA2G4B PLAUR PLCB1 PLCD1 PLCD3 PLD2 PLEKHM2 PLEKHO1 PLIN3 PLK3 PLOD2 PLOD3 PLP2 PLPPR2 PLS1 PLS3 PLSCR4 PLTP PLVAP PMM1 PMPCB PMS1 PNCK PNISR PNKP PNPT1 PODXL2 POFUT2 POLI POLK POLR1E POLR1F POLR2G POLR2H POLR3H POMP PON2 PPA1 PPHLN1 PPIF PPIL3 PPIP5K2 PPM1G PPP1CB PPP1R14A PPP1R15A PPP1R27 PPP1R3E PPP1R3F PPP2R3C PPP2R5C PPP2R5E PPP4R2 PPP4R3B PPP4R4 PPY PRDX3 PRDX5 PRDX6 PRELID1 PREPL PRIM1 PRIM2 PRIMA1 PRKCG PRKCI PRKCZ PRKD3 PRM1 PRMT1 PRMT7 PROS1 PRPF19 PRPF39 PRPH PRPS1 PRPS2 PRR36 PRR5 PRRG4 PRRT3 PRSS12 PRSS22 PRXL2A PSAP PSCA PSD PSMA3 PSMA6 PSMA7 PSMB3 PSMB4 PSMB9 PSMC6 PSMD3 PSMD5 PSMD8 PSPH PSTPIP1 PTBP2 PTBP3 PTCH2 PTDSS2 PTGDR2 PTGES PTGES2 PTGES3L PTGR1 PTPA PTRH1 PUS7L PYCR1 PYCR3 PYGB PYGM QPCT QSER1 QSOX1 R3HDM4 RAB11A RAB13 RAB1A RAB20 RAB26 RAB34 RAB37 RAB3A RAB3GAP2 RAB5A RAB8B RABAC1 RAC2 RACK1 RAD18 RALGAPA1 RALY RANBP17 RAP1B RAPGEF3 RARRES2 RASA1 RASL10B RASL11B RASSF1 RASSF6 RBM15 RBM18 RBM19 RBM3 RBM38 RBM39 RBM42 RBMS2 RBMS3 RBMX RBP1 RBP4 RBP5 RBPJ RBX1 RC3H2 RCN1 RD3L RDH16 RECQL REEP1 REEP2 REEP3 REM2 RESF1 REX1BD RFK RFNG RGCC RGS10 RGS16 RGS19 RGS2 RGS9 RHOA RIF1 RIIAD1 RIOK3 RIOX2 RIPK2 RLIG1 RMDN1 RND3 RNF121 RNF125 RNF13 RNF141 RNF2 RNF215 RNF227 RNF5 RNPC3 RNPEPL1 ROCK1 RPAP2 RPAP3 RPF1 RPF2 RPH3AL RPL10 RPL11 RPL13 RPL17-C18orf32 RPL22 RPL23 RPL26 RPL27 RPL3 RPL30 RPL32 RPL34 RPL36A-HNRNPH2 RPL36AL RPL37 RPL5 RPL6 RPL7 RPL7A RPL9 RPLP0 RPLP2 RPP30 RPS10 RPS11 RPS12 RPS13 RPS15 RPS15A RPS16 RPS17 RPS18 RPS19 RPS21 RPS23 RPS26 RPS27 RPS28 RPS29 RPS3 RPS3A RPS4X RPS5 RPS9 RPSA RRAD RRAS RRP1 RSAD1 RSPH14 RSRP1 RTF2 RTKN2 RTN4R RTRAF RUVBL1 RXRB S100A1 S100A11 S100A12 S100A13 S100A14 S100A2 S100A3 S100A4 S100A5 S100A6 S100A9 SAMTOR SANBR SARAF SARDH SARNP SAT1 SAXO2 SBDS SBNO1 SC5D SCAMP1 SCFD1 SCLT1 SCN1B SCP2 SCRN3 SCYL2 SDCBP2 SDF4 SDK1 SEC11A SEC14L5 SEC61B SEC62 SELENBP1 SELENOH SELENOP SEMA3A SEMA3B SEMA3C SEMA3D SEMA7A SENP6 SERINC1 SERP1 SERPINB6 SERTAD1 SESN3 SF3B5 SF3B6 SFTA2 SGSM2 SH3BGRL SH3BGRL3 SH3GLB2 SHFL SHISA4 SHOC2 SHOX2 SI SIRT5 SKIC2 SKIL SLC15A3 SLC16A14 SLC16A3 SLC17A7 SLC22A7 SLC25A24 SLC25A26 SLC25A33 SLC25A34 SLC25A36 SLC25A40 SLC25A46 SLC25A6 SLC2A2 SLC2A4RG SLC2A5 SLC30A4 SLC30A9 SLC35A1 SLC35A5 SLC35F5 SLC37A1 SLC37A2 SLC37A4 SLC38A5 SLC38A8 SLC39A10 SLC39A4 SLC44A5 SLC49A3 SLC4A2 SLC4A7 SLC50A1 SLC5A10 SLC5A2 SLC67A1 SLC6A18 SLC6A3 SLCO4A1 SLIRP SLK SLMAP SLPI SLU7 SLX9 SMAD5 SMAGP SMAP1 SMARCA1 SMARCA5 SMARCD3 SMC2 SMC3 SMC4 SMC6 SMCHD1 SMNDC1 SMPDL3B SMYD2 SNAI1 SNAP23 SNAPC2 SNPH SNRPD1 SNRPD2 SNRPD3 SNRPN SNU13 SNX10 SNX13 SNX14 SNX17 SNX2 SNX4 SOX3 SP4 SPAG17 SPAG9 SPARC SPATA16 SPATA20 SPATA24 SPATA6L SPATA7 SPATC1L SPDL1 SPEF1 SPG11 SPG21 SPG7 SPI1 SPINT2 SPIRE2 SPNS3 SREK1 SRF SRI SRL SRPK1 SRSF10 SRSF11 SRSF7 SS18L2 SSR2 SSR4 SSX2IP ST3GAL3 ST3GAL4 ST6GALNAC2 ST6GALNAC6 ST7 ST7L STAB1 STAG1 STAG2 STAM2 STARD10 STARD4 STING1 STK16 STK25 STK3 STK32B STMN3 STOM STOML2 STOML3 STPG2 STRAP STRN STX12 STX7 STX8 STXBP2 STYX SUCLA2 SUCLG1 SUCO SUGT1 SULT2A1 SULT2B1 SUMF2 SUMO2 SUMO3 SUN2 SUPT3H SUPT4H1 SURF2 SUZ12 SYNE2 SYNGR1 SYNGR3 SYPL2 SYT12 SYT5 SYT8 SYTL3 TAB3 TACSTD2 TAF1D TAF2 TALDO1 TAMALIN TAP1 TAS1R2 TASOR TATDN1 TAX1BP1 TBC1D10C TBC1D15 TBC1D19 TBC1D8B TBCD TBCE TBKBP1 TBL1XR1 TCAP TCEA2 TCF15 TCF25 TCFL5 TCIRG1 TCP11L1 TCTA TCTN1 TECR TEKT3 TELO2 TENT2 TEX264 TFAM TFB1M TFE3 TFEB TFRC TG TGFB1 TGFB2 TGFBI TGFBR1 THAP3 THAP5 THBS3 THOC1 THOC2 THOC5 THOC6 THOC7 THUMPD2 TIA1 TIAL1 TIMM50 TIMP2 TINAGL1 TKT TLE2 TLE5 TLR3 TM2D1 TM2D3 TM4SF5 TM7SF2 TMC8 TMCO1 TMED3 TMED9 TMEM106A TMEM106B TMEM11 TMEM123 TMEM132A TMEM160 TMEM161A TMEM176A TMEM176B TMEM18 TMEM220 TMEM222 TMEM223 TMEM33 TMEM35B TMEM39A TMEM45A TMEM47 TMEM52 TMEM59 TMEM67 TMEM68 TMEM88 TMEM98 TMIGD2 TMSB10 TMUB1 TMX3 TNF TNFRSF12A TNFRSF6B TNFSF12 TNNC1 TNNI1 TNNI2 TNNT1 TNNT2 TNPO1 TNPO2 TOGARAM2 TOM1 TOMM20 TOMM34 TOMM70 TOP2B TOPBP1 TOR4A TPD52L1 TPGS1 TPM2 TPMT TPPP3 TPR TPRKB TPRN TPT1 TRAF7 TRAPPC3 TRAPPC5 TRIM36 TRIM72 TRIQK TRMT1 TRMT10A TRMT11 TRMT112 TRMU TRNT1 TRPM5 TRPM7 TSC2 TSEN34 TSFM TSNAX TSPAN12 TSPAN16 TSPAN17 TSPAN33 TSPAN4 TSPAN5 TSPO TSPO2 TSTD1 TTC3 TTK TUBA1B TUBB3 TUBB4B TUBGCP2 TUFM TUSC3 TWF1 TWF2 TXNDC15 TXNDC5 TXNL1 TYW3 TYW5 U2SURP UACA UBA6 UBAC1 UBAC2 UBE2D3 UBE2E1 UBE2L6 UBE2S UBL4A UBLCP1 UBR1 UBR2 UBXN1 UBXN11 UBXN6 UCHL5 UCK1 UFL1 UGGT2 UHMK1 UMOD UNC93B1 UPP1 UQCC2 UQCR10 UQCRC2 URM1 USB1 USF2 USP1 USP11 USP15 USP16 USP22 USP34 USP47 USP53 USP8 UTP11 UTRN VAMP3 VAMP4 VAMP7 VAPB VASP VAT1 VCAN VCF1 VEGFB VEZT VGF VIM VIRMA VNN2 VOPP1 VPS13B VPS13C VPS26A VPS28 VPS50 VPS52 VPS54 VPS72 VSIG10L VTI1B VWA5B2 WASHC4 WDR1 WDR36 WDR41 WDR43 WDR46 WDR5 WDR55 WDR74 WDR75 WDR86 WFDC1 WFDC2 WHR1 WNT7A WNT9A WSB1 WSB2 WTIP XPOT YBEY YBX1 YBX3 YIPF3 YKT6 YME1L1 YPEL5 ZBTB20 ZBTB21 ZBTB7B ZC3H12A ZC3H15 ZCCHC7 ZDHHC15 ZDHHC2 ZFAND2A ZFC3H1 ZFP2 ZFTRAF1 ZMYM1 ZMYND10 ZNF189 ZNF200 ZNF219 ZNF234 ZNF277 ZNF280C ZNF280D ZNF292 ZNF32 ZNF354A ZNF358 ZNF512B ZNF513 ZNF639 ZNF771 ZNF782 ZNHIT1 ZRANB2 ZWILCH
